Paper: PMC4823907
Gene lists read by software from the paper's tables and supplementary files (Rummagene). Names were converted to human gene symbols, whatever the organism studied; row order is not kept.

Column: 12950_2016_Article_120.nxml--Unnamed_4
Caption: to determine which proteins were contributing the differences observed in the overall profiles (Table **4**)  Differentially expressed cytokines in clodronate vs. no-clodronate conditionsIL-10TNF-βp = 4.6x10-5EFGMIP-1αIL-4IL-7IL-12p40MCP-3
Genes (6): CCL5 CCL7 EGF IL10 IL5 VEGFA

Column: 12950_2016_Article_120.nxml--Unnamed_7
Genes (5): CCL7 GFM1 IL10 IL4 IL7
